Paper: PMC10855239
Source: Rummagene, which extracts columns of genes from supplementary tables. Genes are given as human symbols even where the study used another organism, and not in the table's order.

Column: ijms-25-01500.nxml-Table_1-Gene_Name
Genes (13): HAVCR1, RPLP0, PTGS2, HPRT1, CD68, IL10, C3, ADGRF1, UBC, PTPRC, CXCL1, CD86, CD163
